Paper: PMC11264511
Source: Rummagene, which extracts columns of genes from supplementary tables. Genes are given as human symbols even where the study used another organism, and not in the table's order.

Column: 12951_2024_Article_2689.nxml-Table_1-Gene_mouse
Genes (5): LEF1, CTNNB1, GAPDH, NOG, ALPP
